Paper: PMC6430658 (part 1 of 4)
Source: Rummagene, which extracts columns of genes from supplementary tables. Genes are given as human symbols even where the study used another organism, and not in the table's order.

Column: NIHMS1515442-supplement-Sup_Table_6.xlsx-Upregulated_by_all_3_rescue-1_5-Fold_change_FC_Threshold; NIHMS1515442-supplement-Sup_Table_6.xlsx-Upregulated_by_all_3_rescue-Unnamed_1
Caption: SNF5 inhibition, with FH- and SNF5-dependent transcripts from published RNA-Seq datasets exhibiting significant overlap (**Supplementary Dataset 6**)
Genes (46): RYR3, GFPT2, DOP1B, SIPA1L1, C1orf198, P4HA3, HOGA1, COLGALT2, CEACAM1, HAPLN3, B3GNT2, ARRDC3, CDS1, DOCK11, IL6R, BCAR3, ABTB2, HHIPL2, SDC4, NECTIN1, LRRC15, CX3CL1, DKK3, PARD3, ADAMTS14, SLC16A14, IRAK2, DUSP5, PKDCC, TAGLN, TMCC2, ACSL1, SNTB2, TGM2, S100A3, TBC1D2, LRRC32, SLC16A9, KCNC4, ACOT11, FRMPD3, EPHB2, GALNT10, MORC4, ZC3H12A, PLAT

Column: NIHMS1515442-supplement-Sup_Table_3.xlsx-FI_all_Mut_Assessor-Gene
Caption: we assessed FH-regulated cysteines for the presence of linear motifs using pLogo (Fig. 4a, **Supplementary Dataset 3**)
Genes (227): SARS2, COLGALT1, ACSL4, CCT7, ILKAP, RUVBL1, RHOC, RPL12, AARS1, EFHD2, PSMD8, MKI67, PLEC, EXOSC4, CBX3, CORO1C, DDA1, SNU13, ACSL3, AP2B1, GCDH, ACTN4, PSMD11, GSTK1, LONP1, ZWINT, PEPD, NASP, FLNB, TPM4, YWHAB, GRWD1, MACROH2A1, ARCN1, ACADSB, DDX52, UBA3, CBX5, ZNF346, SNX1, SRPRB, DDTL, SYNCRIP, EXOSC3, ECHS1, TARDBP, OAT, RFC3, PMPCB, RBM22, NME2, IDH3B, CCAR2, NUP98, PLOD3, PSMC4, HNRNPH1, CAP1, PGP, COPE, SPTBN2, TXNDC5, NELFCD, ACO2, CRKL, ERAP2, PYURF, GNB2, USP14, RBM14, LMNA, VIM, HEBP1, HAT1, RAI14, CCT4, BZW1, AHCYL1, PCBP2, SNRPD2, EIF3L, GNB1, SYMPK, HNRNPL, OGA, FDFT1, ZC3HC1, ECI1, HCFC1, SGTA, TRAPPC4, MRPS6, DUT, UQCRC1, SART1, ERO1A, NDUFAB1, EIF3D, GRPEL1, MYL6B, PRMT1, ACAT1, RPS5, SRSF1, VPS35, ATP5PO, EIF2S3, HNRNPDL, PGAM1, LRPPRC, CSNK2B, SUCLG2, NIT2, POLR2G, RPS12, GLS, YARS2, RPA3, DHX9, TRAP1, GGA2, CCT5, EIF3CL, CCNH, SHMT2, PPFIBP1, HIBADH, ARK2N, DDX19A, PLOD1, GUK1, SMARCC1, STK24, ERAP1, MMAB, RAB29, TIAL1, MDH2, ATP5PD, MCCC2, CLASP1, SAFB2, UPP1, RAC2, TRIM33, AKAP12, PTBP1, LCP1, BCKDHB, DBN1, OXCT1, HNRNPD, SCAF11, DSG2, YARS1, HSPA8, HSD17B10, PNN, KPNA4, FASTKD5, MRPL18, USP10, CSTF2, SCLY, GATAD2A, DRAP1, KHSRP, GLUD1, PDSS2, EIF3A, HNRNPM, LGALS3, MGMT, RNF2, PSMA3, HSPA9, DSTN, SDAD1, PABPC1, PRKDC, EIF3H, PGLS, FDXR, LGALS1, GOT2, SLC25A11, MIF, DNPEP, AHNAK, GCA, ARPC4, ACSF2, MSN, DPYSL2, NOP56, AK2, ETHE1, HNRNPA2B1, HNRNPR, HSPD1, HNRNPK, TXNDC12, GCSH, EIF3G, ETFA, UQCRC2, CPSF4, MAGEA1, HNRNPF, PPP4R2, NUP214, ACADVL, HSP90B1, PDHA1, GLRX5, PAPSS2, PHF5A, NUP155, PUF60, MTA1, NIFK, PLRG1, P4HA1, MYO1C, SPC25, PPP1CC, STIP1

Column: NIHMS1515442-supplement-Sup_Table_3.xlsx-FI_high_med_Mut_Assessor-Gene
Caption: we assessed FH-regulated cysteines for the presence of linear motifs using pLogo (Fig. 4a, **Supplementary Dataset 3**)
Genes (116): GNG12, LONP1, PGP, SAFB2, ECHS1, SDAD1, MKI67, MACROH2A1, PRKDC, CSNK2B, YARS2, SGTA, HNRNPK, ILKAP, SF3B5, EIF3D, BZW1, HSPA9, RPS12, PEPD, MTA1, EIF3G, SARS2, ATP5PD, PCBP2, PPFIBP1, NUP155, P4HA1, EXOSC4, NME2, PUF60, HNRNPDL, ECI1, GSTK1, PABPC1, OAT, SNU13, LRPPRC, ARCN1, ATP5F1E, RBM14, NIFK, TIAL1, MYL6B, ACADSB, ETHE1, PSMC4, UQCRC1, CORO1C, USP10, RPL12, PHF5A, NUP98, SHMT2, SUCLG2, HNRNPF, MT2A, TRAP1, SYMPK, OXCT1, ATP5PO, PSMA3, GATAD2A, ZC3HC1, PYURF, MRPL18, RNF2, ERAP2, FDFT1, FASTKD5, FDXR, UQCRC2, CCT7, SYNCRIP, PPP1CC, AP2B1, DUT, GCA, EIF3A, TARDBP, GOT2, SRP9, FLNB, HEBP1, HSP90B1, EIF3CL, GCDH, PTBP1, HNRNPR, VIM, HSPD1, GLUD1, HSPA8, GNB1, MRPS6, ARK2N, EIF3L, KHSRP, PPP4R2, ACSL3, NIT2, PGAM1, MCCC2, HNRNPM, NOP56, PDHA1, ACSL4, HNRNPL, ACADVL, USP14, RFC3, SMARCC1, MDH2, EIF3H, PLOD1, HNRNPA2B1

Column: NIHMS1515442-supplement-Sup_Table_3.xlsx-RCC_Mutations_cBioPortal-GENE_SYMBOL
Caption: we assessed FH-regulated cysteines for the presence of linear motifs using pLogo (Fig. 4a, **Supplementary Dataset 3**)
Genes (26): PLOD3, HNRNPH1, FLNB, MTA1, ILKAP, PLEC, LRPPRC, HEBP1, PPP4R2, SMARCC1, MACROH2A1, ERAP2, GLS, DHX9, ACSL3, HSPA8, HSPA9, CCAR2, BZW1, RBM22, HSPD1, NUP214, AHNAK, UQCRC1, ARPC4, ERAP1

Column: NIHMS1515442-supplement-Sup_Table_7.xlsx-FH-regulated-Unnamed_1
Caption: cysteines with high R values are characterized by a large degree of surface exposure (**Supplementary Dataset 7**)
Genes (18): PSMC4, SMARCC1, ETHE1, GCDH, PUF60, ACADSB, OXCT1, HNRNPL, HNRNPD, LGALS1, GCA, BCKDHB, ERAP2, PDHA1, ECHS1, NELFCD, VIM, GLS

Column: NIHMS1515442-supplement-Sup_Table_7.xlsx-HyperReactive-Unnamed_1
Caption: cysteines with high R values are characterized by a large degree of surface exposure (**Supplementary Dataset 7**)
Genes (21): IDH1, GSTO1, TXNDC12, TXNL1, TXNDC17, GLRX, GSTZ1, CKB, MAP2K7, GLRX2, LMNA, ALDH5A1, DESI1, TXN, ACAT1, TXN2, PDIA3, MGMT, CLIC3, P4HB, CLIC4

Column: NIHMS1515442-supplement-Sup_Table_7.xlsx-Fumarate-sensitive-Unnamed_1
Caption: cysteines with high R values are characterized by a large degree of surface exposure (**Supplementary Dataset 7**)
Genes (18): GMDS, TNPO3, PDCD4, XPO1, AHCYL1, XPO5, HSPA9, MAP2K4, TRAF2, OAT, MSH2, UBE2D3, PRPS1, DDX5, ORC3, ACTB, THOP1, METTL16

Column: NIHMS1515442-supplement-Sup_Table_7.xlsx-Fumarate-insensitive-Unnamed_1
Caption: cysteines with high R values are characterized by a large degree of surface exposure (**Supplementary Dataset 7**)
Genes (23): ALDH1A2, ACAT2, GSTO1, GSR, PIN1, TXN, GLRX2, DNMT1, FH, TXNDC12, PKM, PFN1, GLRX5, TPI1, TXNDC17, CLIC1, ETFB, RPS6KA3, ALDOA, RPA1, TXN2, ACADVL, CLIC4

Column: NIHMS1515442-supplement-Sup_Table_4.xlsx-Raw_fumarate_data-SYMBOL
Caption: IA-alkyne analysis to define cysteine residues capable of directly reacting with fumarate (“fumarate-sensitive cysteines”; **Supplementary Dataset 4**)
Genes (2142): DUSP22, RPL8, SEC24C, PDK1, RANBP2, HMMR, ECI2, POLA1, ATG7, NUP155, SUPT3H, STK38L, PHF10, BAG6, PRKAR2A, DDX19A, RAD54L2, SMN1, HSP90AB1, ACER2, NCK1, TANGO6, SYT2, LAMTOR5, RNF214, FUCA2, ADPRS, DDI2, PSMC1, CYP51A1, SMC4, SYNE2, NAA30, TMLHE, TRAF2, SEC23A, MINDY3, DDX6, CPT1A, LTA4H, SPTB, GID8, BCAS2, BTF3, NDUFS8, ZC4H2, STK26, BIRC6, MDH1, WDR55, NCAPD3, STAT5B, GTF2H2C_2, IKBKG, ZNF672, PSAP, WARS1, ARF4, STIP1, KEAP1, RAC1, DIMT1, PTPN11, PDXP, NUP98, MMS19, CPSF6, NRDC, ZMYM2, RABL2A, ESD, RAD51AP1, ABCE1, SLAIN2, BOD1, FASTKD5, TRIM33, PPP5C, EEF2, CDC25C, PDCD2L, DHRS7, PRIMA1, TUBB4B, ERCC2, KIF11, PHKG2, KIF23, SHTN1, PPP2R1B, HTATSF1, RABGGTB, BAG5, NASP, PSMD11, ACOX1, DCP1B, TXNIP, PPA1, GYS1, DDX3X, RBPJ, EDNRA, MRPL39, DDX41, PARD6B, NXF1, MAPKAPK3, PHAX, MORC3, RPL30, DYNC1I2, MTA1, NUP54, C12orf57, TRMT13, BRCC3, MARK1, C2orf69, CNOT4, BLOC1S6, METTL2A, YBEY, PCMT1, SPTBN1, HSPA9, PRPSAP1, TWF2, ARPC2, AARSD1, HNRNPH1, SRRM2, AKT3, AP1S1, SSB, CTU1, GAPVD1, PCLAF, SPTBN2, RUVBL2, ARPC4-TTLL3, ZNF763, AURKB, SMC2, NDUFAF5, KPNA6, XPO6, SCML1, TIMELESS, RPIA, RPL27A, ATXN2, CPOX, FAM168B, HK2, SUPT5H, TRRAP, MAP4K4, APIP, LRBA, PPP2R5C, RHOC, PITPNB, MVK, DYNC2I2, HSPA14, DTWD2, CEP44, RPS8, UROS, TJP2, ARAP1, APTX, CFAP36, ABCF2, PRPSAP2, UBE2Q1, TXLNA, CASP9, ANKRD17, BUB3, POLR1B, CASP8, ECT2, PTOV1, RPS21, RBM8A, MST1R, ANKS1A, UBE2E2, VARS1, VPS18, TMOD3, TPM4, PRKCD, UQCRC1, DMXL1, TSC22D2, PCBP3, ADH5, NUDCD1, GEMIN4, TUBGCP2, ARF5, DNAAF10, VDAC3, NES, SMARCAD1, SPATA3, CSTF3, DIP2A, NT5DC3, HDGF, RPP30, POP5, HAUS7, IFT22, HNRNPLL, PCNA, UBE2M, POLK, DTL, HNRNPR, CLIC5, MUC16, MADD, GNE, PAF1, RIPK1, IDH3A, GSTCD, CUTC, CKMT1B, CKAP4, FAHD2B, DBN1, MAP3K20, LONP1, AARS2, PRKAR1A, USP16, MTHFD1, SETX, PPP6R1, RPS5, CLIC4, CLASP1, RAF1, MTMR2, COL6A1, GMPR2, COPS6, APPBP2, POFUT1, AKAP10, LRRFIP1, RABGAP1L, CHM, IMPACT, EHBP1, RANBP1, CSTF2, SHMT1, RAB28, FOXK1, ACTN1, PFKFB3, GAPDH, KIF3A, PTPA, ATP6V1G1, BOLA1, CKB, CHMP5, ISCU, MRPL10, IRF3, MTA3, MKRN2, PATL1, MYD88, HGS, EDEM3, THNSL1, LIMS1, RB1, NDUFA8, WRNIP1, IVD, PFAS, GTF2A2, RARS1, HHLA1, LARS1, NUDC, DCTD, NAPRT, CCT7, ASNS, BLOC1S3, ASRGL1, TCERG1, RUVBL1, ACOT9, NUDT8, WDR4, IQSEC1, ITGA4, MARK2, HSPA4, LARP6, ATP6V1H, ACTL6B, HMGCL, COPS7B, RIOK2, PPCDC, NAMPT, CHML, PIAS2, TXLNG, PXN, ERO1A, SIX4, SCYL2, BAG3, PSMC4, AKAP8, RPL10L, COMT, ZNF346, DENND4C, TUBA4A, DGUOK, DCK, FARSB, NOCT, LIN7A, CCDC18, PGM2, NTPCR, PKM, RPP40, POLD1, GLUD1, TRNT1, ALKBH4, STAT1, WAPL, SNRPD3, C11orf96, GMPR, RBBP4, POLR2I, PPP6R3, METAP1, CDK17, POLE, MAP4, RPL18, VGLL4, PSMD13, SF1, ARNT2, TARS2, USP7, DTNBP1, CAP1, SLC10A1, PPP2R5D, DLGAP4, WDR1, ATP6V1B2, RELA, ALDH1L2, MKI67, GLUD2, SMN2, TRAPPC4, ALDH18A1, ACTR10, SEC24A, CAST, ZNF816, EIF3J, TBC1D22A, KCMF1, ARHGEF6, TNIK, VIM, CAPN2, LRWD1, CHAF1B, UBXN4, OTUB1, NUP153, TSHZ3, LDHA, TSLIG2, RPL7A, DDX5, MLXIP, ITPA, SNRPE, PSME3IP1, NDUFAB1, GAK, NADSYN1, DDX19B, DIAPH1, PALD1, DENND6A, RNF220, MACROD1, HDGFL2, PSMC5, SPAG1, PDLIM1, MTHFD2, HNRNPM, TBC1D13, GLRX2, JAKMIP1, ATP5PO, DARS1, DCPS, RRM1, FIGNL1, NPEPPS, LRP1B, ATPSCKMT, AP4E1, GSTM3, NGLY1, VCP, RPL32, GPT, PIF1, NKRF, ZFAND2B, WASHC5, MYH10, CDC20, VRK3, DNAJC2, SELENOO, SIAH1, WHAMM, USP10, RING1, NLE1, TAF7, RAB21, DUSP12, MGME1, HAUS8, CCDC97, GLRX5, DFFB, PDLIM5, METTL3, PGM2L1, PURB, RPA2, KIF2C, PRPF19, ROS1, KDM6A, ERC1, COX6B1, CDK5, DHX36, DERA, DNAJB11, RNF114, GCFC2, MRM2, IL17RA, TSC22D3, SPECC1, MT-ND3, DUSP9, GLO1, KLHDC3, PFN1, KIF1A, IDH3B, FDX2, MCM4, SEC16A, PRMT2IP, NUMA1, CPNE1, CHEK2, CRLF3, ANAPC7, CRKL, FARSA, MAP2K7, SNF8, SARM1, NCKIPSD, CTH, CTSD, MALT1, MAP2K3, EIF3E, DDX51, CWF19L1, ANKRD28, HSPBP1, RTKN, GPX4, SCLY, XPNPEP1, PPAT, PYCR2, IREB2, MCM7, DHX9, RO60, SMAP2, MORF4L2, BLOC1S5, SRP68, SF3B6, POLR1E, ACBD6, FNBP4, TUT4, ARMC6, LAMTOR2, ELP6, DTNA, ZC3HC1, CHRAC1, GEMIN2, CLTB, PGPEP1, MAP2K6, MYL12B, ADD1, AHCY, C8orf33, MAPKAP1, CCT3, CCNB2, ACAA2, STRIP1, RACK1, UBE2D3, GLMN, EIF3H, ESYT1, LRPPRC, NFKB1, NTMT1, BLOC1S2, MEPCE, MYO1A, CIP2A, DDX39A, ACTR2, RPAP3, CSK, R3HCC1, NOC2L, CIAO2B, PFN2, RPL13A, UBAP2, SLK, SNAP23, UBE2E3, UGP2, GINS3, LARS2, EXOC1, NT5DC2, NIT2, KLC1, ABL1, NME1, TTF2, TRMT1, MAP1B, MPG, ARHGEF18, PPME1, COPA, CCNH, YJU2, PABPC3, LUC7L3, COL6A2, KNL1, MPP2, UBR5, KDM4A, SAAL1, FLYWCH2, SKA3, PSMD6, IDE, HNRNPH2, BRAT1, UBR7, ETFB, RNF113A, EPS15L1, MTA2, FSTL1, ANXA7, GATAD2B, PRC1, LUC7L2, CUL2, GLA, LRRC47, E4F1, ABRACL, TRMT10C, NFRKB, HCFC1, ALDH7A1, DNM2, TES, ADAT1, EIF2S3, ATF7IP, TRMT112, CRELD2, TRAP1, PDHA1, PMPCB, KCTD12, CCN1, RRP1B, XYLB, LMNA, ACBD3, GSTO1, PSMC6, COPS4, YWHAE, MID1IP1, PRDX5, ALDH2, CDK5RAP1, MIER1, PSMG4, ZC2HC1A, PITHD1, STRAP, MARK3, DDX20, HDAC2, ATXN2L, IAH1, REEP5, AHSA1, GLRX, TPT1, TRAPPC1, ADA, NFS1, POTEE, HMGB1, NUB1, CDC34, RAD51D, IRAK1, TYMS, EPRS1, ZYG11B, INPP4A, LDHB, GET3, MPND, MINPP1, SUCLG1, CDC37L1, GTF2I, FLAD1, PSMD8, GTF3C6, SART1, PLOD1, GMPS, BCL7B, GCLC, GTF3C3, RPS12, MCM6, MAK16, LSM14B, FAM86B1, RANBP3, SIRAL1, GOPC, XPOT, NAA10, RPS6KA5, MPP1, NDUFB9, HAT1, DCAF6, TXN, ALDOA, PDK2, RAD1, EEFSEC, EML5, RIF1, PRDX6, PML, NHP2, COG5, XPO7, COPB1, OGFR, DNAJA2, BCR, HEATR3, PDS5A, FBXO30, STXBP4, APAF1, AP3D1, PEF1, PCBP1, DUS3L, PRMT7, CEP70, AKT2, CAMK1D, XPO1, HDAC6, CD2AP, SPC25, OSGEPL1, UBAP1, AKT1, TRMT2A, PPP1R2, SCP2, CTBP1, SHKBP1, PSMD14, PHAF1, NSF, IP6K1, HNRNPU, MACF1, NUSAP1, ORC5, ALMS1, TCF12, COASY, PDCD6IP, SUGT1, PSMB2, LIN9, ANP32B, MCM5, ATOX1, UBR1, CFAP418, POLR3D, WDR12, TP53BP1, RIPK2, RNPEP, PSMG2, L2HGDH, GPRASP2, PDE4DIP, ETFA, ASF1B, LIMD1, PTPRN, MRI1, NUFIP2, CCAR2, VAC14, ALDH1B1, LRRC40, RECQL, RPL18A, DNPEP, MYO1H, PPA2, LLGL1, PPP6C, STUB1, SIRT1, TUFM, PHF5A, AIP, PITRM1, NOSIP, SETDB1, LYSMD1, CCT6A, KIF15, RASSF2, ECHDC1, RAVER2, RRAGC, FAM117B, DHX40, CMPK2, DARS2, USP24, SH3RF1, TSR2, PSMD1, HDAC8, PRPF4, CDK11B, ELAC2, PYGO2, TBCD, SLC7A6OS, HEATR6, ZW10, TTN, CHRM1, TDRD7, LANCL1, GLCCI1, KDM5C, PLA2G4A, CAND1, RPS28, THOP1, PGLS, ZNF677, PABPC4, TUBGCP4, SPECC1L, MYL6B, HEXIM2, LGMN, TCEAL4, HMOX2, CCDC88A, ATG4B, ADAT2, RAP1GAP, ADD3, MAP2K4, NUTF2, ZC3H12D, TCAF1, TRUB1, ZNF568, USP11, PRKAB2, CUL4B, GIGYF2, EXOC5, DVL2, VKORC1, DNAJB5, LIG1, KNTC1, MIF4GD, NUP35, NIFK, IPO7, BCKDHB, TPI1, TOP2A, ERCC1, NMT2, LSM14A, DCAF7, LDHC, CASP6, BORCS7, TRAFD1, DNMBP, SMARCA4, AP3B1, PGP, SRP72, STRN4, MRPS5, NUBP1, PSME2, KIFBP, VPS26B, HPRT1, GCDH, DDHD2, SOD1, EIF4A2, NIBAN2, SASH1, RBBP7, GSK3B, NIPBL, RPN1, AHCYL1, MDH2, TRMT61A, YWHAH, CKMT2, RPL23, DUS4L, CLIC1, AKAP1, WDR45B, EIF3CL, TRIM9, ACAD10, MSTO1, NDOR1, UBE2F, NIPSNAP1, COXFA4, OGA, MTR, GOLPH3L, OTUD5, STK11, GTSE1, SELENBP1, RBM22, NFKBIL1, SIX5, NCAPD2, HPCA, LACTB, TSN, ACOT2, ZNRD2, PSMD9, TBC1D10B, HMGCS1, LTBP4, XRCC2, RPP25L, JUP, CNOT1, AURKA, MRPS12, ALKBH2, IKBKB, RCC2, TELO2, COG1, ZNF100, TRIM25, GPKOW, BUB1, WASF3, MAP7D2, ELP1, CSNK2A2, SORBS3, HINT3, FAM86B2, RAC3, MAPK9, SND1, DEFB106B, UBQLN4, ZZEF1, LRSAM1, PAFAH1B3, RPE, PYGB, DNM1L, SMU1, CASP3, DBNL, IDH3G, ANKRD52, ECHS1, GMDS, MYO1B, TTC4, PPP1CB, GGA2, NDUFV1, TBC1D23, YTHDF2, USP15, DCTN1, SHROOM1, ANAPC16, DDX1, BIRC2, RTN4, ASPSCR1, TLE4, BLOC1S4, FSCN1, DUS1L, LSM7, CDKN2AIP, FANCI, NABP2, KCTD3, SP1, IQCJ-SCHIP1, CCL21, PHGDH, TBL1XR1, MACIR, EIF1AD, KDM3A, VPS4A, ANKRD16, DCTN2, QTRT2, CPSF3, DNAJC7, CCT5, PDCD4, RPL14, SETD1A, THUMPD3, PARG, CBL, OSGEP, ZFP91, PPP2R1A, HDGFL3, ATG4C, EDC3, AGTPBP1, ANP32A, EML4, TCP1, ANKRD54, MED17, RAB18, PDIA3, SKP1, AKAP8L, PRDX4, USP48, COA6, SLC4A1AP, ADAMDEC1, RFLNB, YWHAQ, PRODH, NACC2, EFHD2, WDR91, ATP6V1A, NELFCD, AMPD2, VSX1, CNN3, PABIR1, KDM3B, DPH1, MARS2, NAA20, RBMXL3, RPS27A, FADD, STAT2, IPO13, CCT4, RPS6KA1, GTF3C4, FANCA, PHKA1, PPP2CB, ACAT1, ALS2CL, RSBN1, ERP29, MICALL1, CIAPIN1, TRAPPC8, ZNF503, FLII, KHDRBS1, TIGAR, SVBP, ACTN4, HS1BP3, SAMHD1, GBA1, IARS2, RNF7, DNMT1, NDRG2, RPS3A, VASP, NF1, TJAP1, TRIP6, CLTC, CNP, TRIM28, TTLL12, CLN5, TTC38, NHLRC2, BUB1B, SDSL, FLNA, HNRNPL, RPS27, SRXN1, ISYNA1, GFM1, KLC2, CAD, P4HB, BOP1, SRR, KBTBD7, ARHGAP17, LCE1B, NT5DC1, CSRP2, CRTC2, ZYX, METTL16, MED9, CEP43, BACH1, KLK15, CELF1, SCHIP1, DHX57, PPM1G, SAFB, MSH2, MINK1, PLK1, INTS7, PLIN3, PYROXD1, ARL2BP, RPS4X, EEF1G, INA, PSME3, AKAP11, UBE2R2, SQSTM1, EFCAB7, EIF2B4, GNB2, CITED2, MAEA, XIAP, TBL1X, SCRN1, PLEKHA3, DPYSL2, BOD1L1, FTO, FAM120A, ECPAS, LIN37, HUS1, RABGAP1, PGM1, NR2F2, QSER1, RFC1, IMPDH2, TRIP4, GPSM1, RFC2, RTRAF, SGO1, TXN2, DHX15, PYURF, KRTAP4-12, INTS14, NOTCH2, TTC33, ARPIN-AP3S2, C1orf50, ELP3, NME2, APEH, SCRN3, UBA3, NDC80, C8orf82, CTCFL, RPL34, MED16, SMNDC1, PCID2, GRPEL1, ORC3, EXOSC4, CASP2, POLR3E, HSD17B10, EIF4EBP2, HIC2, MSRB2, MIS12, RIC8A, RANGAP1, NTAN1, RPS6KA3, FNBP1, PRMT1, SRPRB, WDR44, RPL24, EIF4A1, CCDC91, CXorf38, ARMC8, SRI, PFKFB2, EIF4E3, UBE2V1, CYFIP2, ERCC6L, EIF3G, SRGAP2, IRGQ, PABPC1L, ELOB, EIF3M, CDK4, KBTBD6, MMADHC, GCN1, ORC6, AMOT, DPH2, PSMF1, SF3B5, COPG1, RPA1, MTMR1, SYNCRIP, TBC1D15, RAPGEF6, PTPN23, BRIP1, HTT, NUP93, CAMK4, UBR4, BLVRA, COG4, FHOD1, HUWE1, DDX11, HSPA4L, PPP1CA, NFKB2, GNL1, PLS3, TUBA1A, NONO, MYH9, ALDH5A1, CYFIP1, NDUFS1, TBC1D12, ACLY, GFUS, CACYBP, DOK1, GON7, NIT1, PFKL, FKBP4, AP1B1, DDX39B, MRPS6, FAM222B, PSMB5, HDLBP, DDX3Y, PPIL1, AP1S2, LCMT2, CTPS2, GRSF1, CHEK1, FER, TK1, POLE4, SMARCC1, SERGEF, UBA1, PRPS1, GEMIN6, POLD3, WDR26, TOPBP1, BTAF1, PCF11, MT2A, ARF6, CDC42EP4, C2orf72, PSMD3, KNSTRN, NUP205, PTBP1, SPDL1, ZNF428, SH3RF3, EIF2AK1, NUP62, DDA1, CASC3, CDC23, ZNF318, WDR37, APOBEC3C, SMC1A, CDKN2A, TBCE, CHRDL2, RSAD1, RPSA2, RAB5C, ERO1B, ISOC2, TXNRD1, TAF6, MASTL, PITPNA, CTSC, DCAF5, SF3B3, SF3A1, EXOSC6, ANLN, RNF20, COPB2, PRKCI, RPL10, UBA2, SNRNP40, TPMT, TRIP12, ZNHIT2, OSBPL2, EIF2D, MMAB, PAXX, MYO15A, SPTAN1, TLE3, ALDH9A1, HSP90AA1, ROCK2, SRC, EPHB6, STK38, AASS, PCCB, DNAJA1, MSH6, CIAO1, AIMP2, HAUS2, ACTR1A, HDAC3, POLR3A, IST1, ARK2N, DPH3, OXNAD1, DCXR, LYRM7, RSBN1L, HPF1, CBFA2T2, COMMD6, ZNF470, ARAF, PFKP, OSBPL9, CHTF18, PEX5, TUBB, RPAP1, NR2F1, ZRANB2, SAMTOR, ALKBH8, IARS1, IFT27, RRP12, PAPSS1, TAF6L, UROD, RRM2B, GOLPH3, IPO4, IDH2, RSRC2, PCM1, ACADM, TSR1, ARPC4, CDC16, SH3GL1, DTYMK, ASH2L, PRKCSH, DNM3, LANCL2, AKAP9, NELFA, MT1X, CNOT10, ERLIN1, ILF2, ACADSB, ULK3, MOB4, SMARCD1, ELL, WBP2, MKLN1, CENPK, SPAG9, IFT74, TRMT1L, WDR77, ZC3HAV1, GLDC, BCOR, C17orf75, ATP5F1A, RPS11, UNC45A, PRIM1, MAP1A, SGK3, PRKACA, ERF, UBE2S, TTK, SCAF11, TBC1D2B, RAB3IL1, ETHE1, PRKAA2, MIA3, DNAAF5, IKZF4, DYNLL1, DESI1, TKT, STK32C, ACTR3, NAA15, MED15, MBIP, SPAST, STAT3, TCP11L1, P4HA2, EIF6, FH, WDR48, ZNF620, HNRNPA3, ZFYVE21, RAD50, CKAP5, ZNF726, RPRD1A, NOP58, IPO9, TBC1D9B, RPL11, IRF2BP1, CPVL, AKAP13, TXNDC12, CPSF1, MIF, TACO1, MBD3, NDRG3, PIN1, CCT8, PLPBP, TMPO, PSMA5, ADO, ZC3H14, KPNB1, OTULIN, PSMD12, RALGAPB, HAUS6, C21orf91, SESN1, LARP1, HOXD13, YARS1, PRKACG, CBS, WDR18, RILPL1, AHCYL2, CSE1L, ALG13, FKBP10, NEK9, F8A3, DOCK7, CTPS1, GART, RAPGEF1, RPS17, UBA6, PBK, ANXA6, BCAT1, MLST8, HSPH1, HSP90B1, SART3, HSPD1, ANXA1, INTS9, SEPHS1, PABIR2, EPS15, RBM14, PFKM, HELLS, CFL1, ILKAP, GMPPB, TNPO3, VAT1, WDR7, PDIA4, ACTB, RPL10A, SDR39U1, GCAT, TUBB3, SLBP, FASN, SNAPIN, UNK, STOML2, N4BP1, DLD, MPI, POLR2A, PRDX2, PAICS, PSMB7, ARL3, STRN3, RANBP6, LAP3, CAMKK2, OTUD6B, IPO5, CCS, NPL, CPTP, PTGES3, MECR, ATG2B, UPP1, TUBB2B, MED29, DCTN4, BPNT1, POLR2G, BCKDHA, ADSL, NCAPG, TRAPPC13, OXSR1, TSEN15, UBE2D2, ZFYVE16, RPLP0, KIFC1, TIMCC, TSFM, SH3BP2, EDC4, WDR70, PQBP1, CTSB, CSDE1, KLF16, ECI1, RAP1GDS1, SPART, SMG8, MCMBP, PRRC2C, ATXN10, RUFY1, MAT2A, EEF1B2, FBXO22, STK10, RNH1, WNK2, ZWILCH, EXOSC9, ADSS2, PRIM2, DUS2, RPS6KA6, RAB3GAP1, PSMA4, GRB2, OGT, NSDHL, GTF2F2, CRBN, ACBD7, MRPL54, PABPC1, MTMR14, CAMK1, GFPT2, DLL1, CTNNA1, USP9X, DNAJC12, EIF4G1, VPS53, GAMT, MAPK10, PDCD2, NCAPH, HEATR5A, PTK7, GPT2, GPX1, BCCIP, GORAB, PPIA, CHLSN, SKA1, CAPZB, STARD10, USP8, ACADVL, PCBP2, TLE1, NUP214, AP3M2, YARS2, SMG9, GOLGA3, RAD18, TEPSIN, ADK, ZWINT, WASF2, IBA57, MICU2, WDHD1, PPP2CA, CLNS1A, USP28, COG3, CARS1, GSR, PC, PSMD2, RIMOC1, PAWR, NUP188, GATD3, SAP30BP, CACUL1, HPCAL1, RNF2, OAT, NUDCD2, NARF, ISCA2, ZC3HAV1L, RAPH1, RAB3IP, RPAP2, METAP2, UBFD1, TRAPPC5, DCTPP1, FLCN, UBE2A, GSTP1, SHCBP1, UCHL1, EHD1, LYPLA2, HECTD1, HNRNPK, CHUK, BIN1, UGDH, RPS3, LDHAL6A, MARCKSL1, CRTC1, PPP1CC, RABEPK, MAPRE1, ZNF598, OSBPL11, CENPF, UBE2G2, NMRK1, SEC23B, ZC3H4, EIPR1, PLCL2, MT1E, AHSG, CALR, HDHD3, API5, RPL36AL, OTUD4, MYO6, SAE1, AP1G1, DSTN, NOP56, AASDH, EIF3I, MT1M, DCTN3, SORD, MAP4K5, ANKHD1, PCK1, PARK7, C3orf38, SNRPF, CUL3, CEP55, UPF1, RPUSD3, ALDH1A2, TSEN54, KIN, ERCC3, CMTR1, FN3KRP, RPLP1, TUBB6, TXNDC17, ERI1, NSUN2, POLR2B, ARNT, STRN, BLMH, RPL7, LCE1C, ANKLE2, ELP4, CD81, TAF4, LARP4, TOP2B, MRPS11, MVB12A, ANAPC5, TSPYL1, TPX2, NAGK, CBX3, TDG, CENPH, PRKAA1, ERI3, TNS3, MTHFD1L, SUCLG2, PSME1, GFPT1, KDM1B, DLAT, SPR, GALK1, CDK8, DFFA, CHKA, UEVLD, SRP9, CIAO3, OLA1, EIF3A, GLRX3, MANF, RAB14, TRAPPC12, MAD2L1, PPFIBP1, NSMCE3, FHL1, MARK4, RPS6, IVNS1ABP, AK2, UBE2O, CHERP, PRKACB, PSMD10, TUBA3D, KPNA2, GTF2B, EIF3L, PYCR3, EXOSC3, RPRD2, VPS26C, ZNF747, EXOSC8, SDHAF3, PEPD, GSDME, SEC13, PREP, ADAMTS8, VRK1, HEXIM1, AARS1, CEP170, SETD6, KIF5C, PSMC2, HNRNPF, GEMIN5, CCDC117, NEK3, MAP2K5, NT5C2, TLE5, AURKC, RFC5, HNRNPUL2, YWHAG, ZNF687, FHL2, NCBP1, RPL17, LAMB2, DDAH1, CDK18, USP22, PPP4R2, GANAB, TBC1D4, TARDBP, ACO2, CPPED1, SIVA1, NUBP2, GNL3L, LRRC41, MAGED2, UBE2L3, ANKRD13A, SPC24, ACTL6A, IDH1, MAPKAPK2, SGTB, INF2, SNU13, PAFAH1B1, TUBG1, UQCRC2, LARP4B, PI4KB, MCM3, DDX52, PPP6R2, TNPO1, C2CD5, ALDH16A1, NT5C3B, EIF2B3, KIF26A, TSLIG3B, TTC1, LAGE3, MRTFA, CA8, ENOX2, HSPA1B, CCDC50, TACC3, NPM3, TPRKB, SP4, ICA1, TRMT10A, GPHN, KRT17, XRCC3, VDAC2, MVD, SNX6, C5orf22, ARIH2, STARD7, RPL3, SH3PXD2B, CSTF2T, DRG1, PRPF38B, SUPT6H, CAMKMT, RPS16, PSME4, ADRM1, SMARCB1, NUDT9, PRDX3, YRDC, PDK3, ZFP30, KRT79, HADHB, TAGLN2, ALDH6A1, MCCC2, FAM185A, KDM8, PRKDC, HDHD5, ALB, GRWD1, ENOSF1, GNB1, ACTR1B, PLOD2, PDPK1, TNFRSF1A, POLR1G, PDSS2, EEF1A1, MATN2, ANKFY1, EYA4, CTTN, TSNAX, XPO5, COIL, ME2, EEF1A2, RBBP9, USO1, NUP85, CRYZL1, MAP2K1, JMJD6, PHACTR4, AGO2, ATXN7L3B, CORO1C, WDR73, PRMT5, AKAP12, ICAM1, BZW1, GTPBP1, STK39, GNL3, GCLM, SNX1, MED30, UBA5, HGH1, NACC1, PKLR, AMMECR1, MTM1, RPS2, H3-3B, KHSRP, NFU1, HOOK1, GNB3, HK1, HDAC1, FECH, GATD1, UBE2B, PCYT2, NR3C1, RPS27L, CDC42EP1, BOLA3, UBE3A, PRPF40A, RNF31, UCK2, PPP4R1, RXRB, DDX17, SGTA, ACSF2, HADHA, PAFAH1B2, CHD4, SUCLA2, CDKN3, CDC73, TXNDC5, RPS20, SAFB2, TRDMT1, DDX4, FOXC1, COG8, EIF3B, DLGAP5, NUDT6, PGK1, CDK16, PGM3, PGAM1, CS, KHNYN, TUBG2, RPL4, ZBTB21, QRSL1, MT1G, RNF40, MIS18A, MAP7D1, ZNF358, GMPPA, ELOC, ACTR6, FBXO7, PYCR1, VBP1, DNAAF2, ZFAND5, LAS1L, RINT1, SLC25A5, PLA2G15, CYRIB, RABL6, WIPI2, USP9Y, CTU2, DYNC1H1, GOT2, TFCP2, ELP2, ASMTL, DAXX, PSMD4, MAP3K19, SYMPK, EEF2KMT, TIPRL, DYNC1LI2, TLN1, RAB11FIP1, PES1, C9orf78, TTLL13, NRBF2, OCRL, GSK3A, POLA2, SHMT2, CNPY3, SOS1, DPH6, IRS4, BCAT2, THOC3, CTIF, CPNE3, DIS3, DLG1, HEXA, RAN, DDX59, MRPS18C, RRM2, ZFTRAF1, HSDL2, ACAT2, TLK1, MAPK8, RCOR1, MCM2, ACAA1, PDP1, MAP2K2, FAM168A, THOC1, RPS23, SIKE1, PEX19, AHNAK, PCK2, NECAP1, TADA3, ARPC1A, GNB1L, MYL6, FAM111A, CNN2, AS3MT, UBE4B, DSP, ANO7, PNPO, GOLGB1, HMGB2, BKGD, MCTS1, TARBP2
